Paper: PMC11145829
Gene lists read by software from the paper's tables and supplementary files (Rummagene). Names were converted to human gene symbols, whatever the organism studied; row order is not kept.

Column: 12885_2024_12407_MOESM2_ESM.xlsx-Table_S2-Table_S2_List_of_the_targeted_genes
Genes (90): ABL1, RAF1, CTNNA1, XPC, NSD2, MRE11, FCGR3B, RPL5, SPEN, ERBB3, FLT4, TAP2, MAP4K3, FGF19, SMAD4, FRAS1, RPS6KB2, FANCA, AURKB, NTRK1, ACVR1B, EDC4, HDAC1, ATF1, CCN6, SF1, SESN1, ELOC, CDKN2C, EXT2, SLC7A8, PSMB2, TUBA1A, MYSM1, TBX3, LHCGR, ZNF217, GATA1, PREX2, HSPA4, GREM1, ZNF2, ATR, PIK3R1, SOD2, MSI2, NKX2-1, POU5F1, LRRK2, PPP2R1A, HSD3B2, CBX4, PMS2, CD79B, DAXX, COP1, RAB35, PBX1, ADGRA2, VTCN1, STAT4, STAG1, WEE1, KLLN, NEK11, TENT5C, POLH, C1S, KMT2A, APOB, PIK3C2B, EXO1, YES1, MSH5, RAD51B, XIAP, ID3, BCOR, BTK, SPOP, ATM, H3C3, MAPK1, ABL2, NOTCH1, KLF6, DDB2, TOP3A, KRAS, POLD1

Column: 12885_2024_12407_MOESM2_ESM.xlsx-Table_S2-Unnamed_1
Genes (88): XPA, MAPKAP1, PIK3C2G, FGF3, IDH2, H3C4, WWP1, GNAS, CDH1, WRN, FANCC, SESN2, TAF1, REL, CSDE1, IFNGR1, PARP3, TEK, STK11, ZNF703, PRKCI, CBFB, SRSF2, MAP3K13, POLM, PCDH9, ZNF770, CDX2, LYN, ERCC1, FCGR1A, PRKDC, ALK, NTRK2, RRAGC, MST1, H3-3A, CCDC6, MED12, NOTCH2, CBL, H1-2, GATA2, SMARCB1, PTCH1, DICER1, EXOC2, KMT2A, MDC1, CYLD, IFNAR1, BRIP1, HCK, TUBB, B2M, G6PC1, POLE, PRSS1, ATAD2, ALOX12B, ERBB4, NCOA4, EIF1AX, CCNA2, ANGPT1, HSP90AA1, TYMS, CHEK1, UMPS, RPS14, RAD54L, CRLF2, SIN3A, LIFR, STAT3, FANCD2, PSMB5, DDR1, SLCO1B1, NFE2L3, TOPBP1, TET2, NABP2, BRCA1, ZRSR2, RAD54B, NSD3, MSH6

Column: 12885_2024_12407_MOESM2_ESM.xlsx-Table_S2-Unnamed_2
Genes (86): RRAS, BRCA2, ERG, PTPN11, HGF, CEBPA, NR3C1, SLX4, ERCC5, WT1, CROT, CARD11, POLN, LIG4, MET, PIK3C3, CSMD3, EZH1, RARA, XRCC1, CD74, ACVR2A, H3C6, CBR1, MAP2K4, GABRA6, STAT5A, TUBD1, IGF1, XRCC3, UGT1A1, SOCS1, PRKD1, FANCE, FCGR2A, HDAC2, TERT, WWTR1, FGF4, MST1R, CD276, PTGIS, APCDD1, NOTCH3, MCL1, PTCH2, ZNRF3, PGR, IKBKB, FANCM, SESN3, IKBKE, MB21D2, SLAMF7, H2AX, TP53BP1, NTRK3, TIPARP, KMT2C, CDK12, RASA1, DIS3, RHEB, GATA3, BABAM2, KMT2B, TFG, EME1, NCOA3, IGF2R, BACH1, MTDH, APC, MUTYH, RPS6KB1, PDCD1LG2, DNMT3A, PTP4A3, CBLB, STAG2, H3-5, PAX5, DMC1, DOT1L, ANGPT2, NTHL1

Column: 12885_2024_12407_MOESM2_ESM.xlsx-Table_S2-Unnamed_3
Genes (84): RUNX1, TLR4, FAT3, PTEN, MDH2, MTAP, RPTOR, GALNT12, CCND1, NUP93, XPO1, SYK, ELF3, H2BC5, RARB, DNTT, RHOA, MECOM, MLH3, SLC4A1, TMEM127, NUDT18, CD79A, H3C7, ARFRP1, POT1, CTNND2, RBBP8, ARID1A, TP63, PML, LRP1B, FGF23, MTHFR, DNMT1, MYD88, AJUBA, HDAC4, TUBE1, KMT2C, IKZF1, ABCB1, CASP8, IL10, CHEK2, EGFR, ACYP2, FAN1, PARP1, ARID5B, EIF4A2, NCOR2, CDKN2A, PHF6, XRCC2, NSD1, SGK1, ESR1, MDM4, EME2, BIRC2, RNF43, GID4, SMYD3, CDC27, RRAS2, TP53, ACSL3, REEP5, ITGB2, HDAC3, EMSY, BARD1, MAP3K1, STK40, FGF6, IGF1R, FANCF, IDH1, PHOX2B, RB1, FAM135B, SOX10, PRKN

Column: 12885_2024_12407_MOESM2_ESM.xlsx-Table_S2-Unnamed_4
Genes (84): CDH9, MRE11, EP300, IGF2, TNFRSF8, BCL2, NUF2, HDAC6, FGF10, BAK1, FGFR3, AKT1, RAC1, ARID1B, PAK3, RUFY4, CDC25C, MS4A1, IL7R, SLIT2, FANCB, PRKAA1, CD274, ELAC2, ERRFI1, PRPF40B, INHA, GATA4, TBL1XR1, RBM10, KMT2D, SDHAF2, BIRC3, PPARG, RUNX1T1, EPHA4, SOX17, MEN1, TNFAIP3, CCND2, RET, MERTK, HDAC8, IRS2, NF2, PIK3R3, KAT6A, YAP1, TRAF2, RXRA, JAK1, DUSP6, RARG, CDC73, RSPO2, MAPK3, TUBG1, NEGR1, ARHGAP35, MTRR, TSC2, EZH2, PIK3CB, SH2D1A, FGD4, PARP2, MUC16, TAF1L, GNA11, FANCG, AURKA, ABCG2, DOCK2, C8orf34, SNCAIP, RIT1, CUL3, H3-3B, PIK3CG, CSF1R, LRRK1, CREBBP, FGF7, H3C8

Column: 12885_2024_12407_MOESM2_ESM.xlsx-Table_S2-Unnamed_5
Genes (84): EML4, CDK2, RECQL, TNFSF13B, ARID2, TNFRSF14, TGFBR2, PIK3R2, CDK8, INHBA, MGA, HLA-A, FGF12, CBR3, HSD17B3, SETD2, NUTM1, CRKL, FGF2, DPYD, RICTOR, ABRAXAS1, GNAQ, PRKCA, SMC1A, ERCC4, INPP4A, IRF4, SCG5, B4GALT3, MDM2, BCL2L11, SDC4, MSH3, SOX9, KMT5A, SOS1, PARP4, MSR1, CDKN1C, CDRT4, FH, FAT2, PRDM1, JAK3, CDC42, CTNNB1, TRRAP, RTEL1, NEIL2, H3-4, LTK, EZR, MTOR, EPCAM, FBXW7, TYR, RAC2, VEGFA, EDNRA, PTP4A1, FANCI, SHOC2, BAP1, AKT2, GATA6, BRCC3, HIF1A, CXCR4, PPM1D, BCL2A1, NT5C2, MUC6, PIM1, PAK5, YWHAZ, RNASEL, FNTA, MAX, NFKBIA, TCF3, SDHB, RXRB, KLF4

Column: 12885_2024_12407_MOESM2_ESM.xlsx-Table_S2-Unnamed_6
Genes (84): FLCN, BTG1, H1-2, KDM5C, KNSTRN, BCL2L2, TCF4, MSH4, SRC, MC1R, LZTR1, BRD4, ACVR1, TNFSF11, PTPRO, GPS2, INPP4B, LIMK1, MGMT, PLCG2, TUBB3, USP9X, CYP11B1, ASXL1, MUC1, TOP1, FOXA2, FAT4, PRKCB, CTLA4, TOP2A, PCBP1, PPP2R2A, NKX3-1, ROS1, RAD51, VHL, KDR, SLC34A2, BCR, NYAP2, NFKB1, AKT3, HLA-B, SOX4, SLX1A, PLK1, SF3B1, CHD2, GRIN2A, SMC3, DDR2, DSCAM, CETN2, JAK2, ERCC2, CLK2, FAT1, PDCD1, ERCC6, GEN1, GSTP1, FOXA1, FGFR1, EPHB1, IFNAR2, CDK4, SHPRH, EGR3, ROBO1, MYC, H3C1, ZBTB16, BCL2L1, CDKN1A, RYBP, MUS81, FANCL, MLH1, RXRG, RECQL4, PRKAR1A, PDGFRA, SDHC

Column: 12885_2024_12407_MOESM2_ESM.xlsx-Table_S2-Unnamed_7
Genes (82): GGH, STAT5B, NBN, CHD4, ERF, H3C11, RFC4, BCORL1, GRM3, PCM1, FCGR2B, PAK1, EPPK1, SPRY4, EPHB2, PLK2, AR, FLT3, TOP2B, CUL4A, SDHD, H2BC5, BRAF, RAD51C, TRAF7, PRKCG, BCL6, FPGS, ZFHX3, KIT, NHEJ1, PLAG1, SPINK1, UNC5D, BRF1, FLNA, ERCC3, MALT1, ADGRA2, KEAP1, JUN, CYP19A1, DUSP4, ROBO2, AXIN1, CFTR, MYCL, CFLAR, SMARCA1, FYN, NOTCH4, TGFBR1, PTPRS, EPHA2, LAMA2, MSH2, SH2B3, SEMA3A, CDK6, PTPRD, TSHR, MYCN, H3C10, SHQ1, WHR1, CREB1, TCF7L2, NQO1, RYR2, PDGFRB, MKNK1, KDM5A, FLI1, VEGFB, MEF2B, HOXB13, FGFR2, IRF2, PMS1, PPP4R2, CHD1, MYB

Column: 12885_2024_12407_MOESM2_ESM.xlsx-Table_S2-Unnamed_8
Genes (82): EPHA3, COL11A1, PDK1, C1QA, CIC, MMS19, PAK5, RAD21, SMARCD1, EPHB6, PTPRT, NCOA2, ETV6, HNF1A, GLI1, PPP6C, H3C14, SEMA3C, FOXO1, MAP2K1, CCND3, PALB2, SIPA1, LCK, VEZF1, AXIN2, H3C13, MITF, CYP2C8, CHUK, SMARCA4, ETV1, KDM6A, PNRC1, CDKN1B, PRSS8, NF1, PMAIP1, RPS6KA3, BLM, SUFU, HSD17B4, RAD51D, ZFHX4, CUL4B, RPA1, TAF15, EPHA5, CYP2D6, ARAF, FGFR4, TSC1, AFF4, SRD5A2, MYCL, MAP3K14, NAV3, H3C2, ETV4, TMPRSS2, UPF1, RYR3, KIF1B, FOXL2, TET1, GAB2, SMAD2, MAPK8IP1, PIGF, SPOPL, NLRP1, PLXNA1, H3-3A, CARM1, NPM1, JMJD1C, DUT, GNA13, TSHZ2, FCGR3A, SEMA3E, LATS1

Column: 12885_2024_12407_MOESM2_ESM.xlsx-Table_S2-Unnamed_9
Genes (80): HSD3B1, MPL, RPL22, SLC28A3, PBRM1, RPS6KA4, MYOD1, EWSR1, E2F3, MAP2K2, FCGR2C, MAPK8, KLHL6, TAP1, POLQ, EXT1, NCOR1, CTCF, C1R, H3C2, DCUN1D1, FOXP1, ZMYM3, FGF14, TPM3, USP6, DYNC2H1, COL22A1, LATS2, INSR, KIAA1549, CRBN, KIF5B, NRAS, AXL, ERBB2, BMPR1A, SMO, PRDM14, NR4A3, TSHZ3, FLT1, SOX2, PSMB1, ATRX, SLC45A3, CASR, HRH2, MSI1, ETV5, NCOA1, RAD52, PIK3CA, CDKN2B, RAD50, GNRHR, POLG, CCNE1, ICOSLG, SDHA, SSTR2, CYP17A1, FUBP1, TFE3, PIK3C2A, NSD3, SMAD3, SETBP1, AMER1, GRB7, HRAS, SUZ12, NFE2L2, GSK3B, MAP3K4, SPRED1, PAX8, QKI, PNPLA3, U2AF1

Column: 12885_2024_12407_MOESM2_ESM.xlsx-Table_S3-Unnamed_6
Genes (20): CHEK1, TSC2, CDKN2A, CDK12, BRIP1, BRCA1, PTEN, NF1, PIK3CA, TSC1, ERCC2, PALB2, RAD51C, ARID1A, PTCH1, BARD1, MTOR, PDGFRA, ATM, BRCA2

Column: 12885_2024_12407_MOESM2_ESM.xlsx-Table_S4-Table_S4_List_of_genes_that_have_been_detected_by_at_least_five_software_programs_with_new_deleterious_mutations
Genes (25): NKX2-1, FGFR2, IRS2, ATR, NTRK3, TSHZ2, PTCH1, KEAP1, MLH3, FGF10, ROS1, WT1, HGF, NOTCH2, MYCN, ZNF703, RUNX1T1, DNMT3A, SEMA3E, PIK3CA, ERBB4, CSF1R, PDGFRB, ANGPT2, ROBO1

Column: 12885_2024_12407_MOESM2_ESM.xlsx-Table_S4-Unnamed_1
Genes (25): MECOM, PIK3CG, ARID1B, NCOA1, CYLD, FGFR4, XPC, PARP1, SF3B1, PREX2, CASP8, NOTCH1, B4GALT3, ALK, PTPRD, CTNNB1, PHOX2B, SYK, NF1, ARID2, GAB2, TRRAP, FANCM, RB1, RET

Column: 12885_2024_12407_MOESM2_ESM.xlsx-Table_S4-Unnamed_2
Genes (25): ERBB3, PRKD1, DPYD, LRRK1, RYR2, KMT2B, FLT4, IL7R, KMT2D, NCOR2, CSDE1, GRIN2A, APC, HSD17B4, BIRC2, FAT1, PPM1D, CEBPA, APOB, TP63, RRAGC, AMER1, EPHA4, CDKN1B, EXT1

Column: 12885_2024_12407_MOESM2_ESM.xlsx-Table_S4-Unnamed_3
Genes (25): CCND1, TSC1, GATA6, PLXNA1, FGFR1, BCL6, PPP2R1A, PIK3CB, HOXB13, ZFHX4, CASR, FYN, SPEN, SPINK1, FLT1, SNCAIP, LRP1B, FOXO1, IDH2, GRM3, DICER1, PRDM1, EP300, WEE1, KMT2C

Column: 12885_2024_12407_MOESM2_ESM.xlsx-Table_S4-Unnamed_4
Genes (24): FAT3, NCOR1, TSC2, H3-3A, KIF1B, IKZF1, NOTCH3, MTOR, MAP3K1, ERBB2, CREBBP, CCND3, NSD1, INPP4B, LATS1, BRCA2, TAF1L, CDKN2B, TEK, ACVR2A, CARD11, FANCA, MSI2, MAP3K13

Column: 12885_2024_12407_MOESM2_ESM.xlsx-Table_S4-Unnamed_5
Genes (24): TRAF7, PTPN11, CBL, PAK5, USP6, BRD4, EPHA2, PTCH2, UPF1, KMT2A, JAK3, KDM6A, STK40, EDC4, ERCC6, MUC16, GNAS, REL, IGF1R, SETD2, GATA3, NTRK1, SMARCA4, BRIP1

Column: 12885_2024_12407_MOESM2_ESM.xlsx-Table_S4-Unnamed_6
Genes (24): SOX17, WWTR1, MSH4, LIFR, MST1, PTPRT, ERRFI1, PRKDC, CTNND2, RAC2, FOXA1, MLH1, KDR, NFKB1, BRCA1, SOX10, PPP6C, FRAS1, IGF2R, HSPA4, NSD2, SDHA, PIK3R1, CDH9

Column: 12885_2024_12407_MOESM2_ESM.xlsx-Table_S4-Unnamed_7
Genes (24): RAD21, CSMD3, MYC, LAMA2, EXOC2, POLG, YES1, TGFBR2, MST1R, SDHD, FAT4, GLI1, HNF1A, COL11A1, RXRA, ERF, PDK1, POLQ, DOCK2, INHA, CBLB, SPRED1, ZNF217, NCOA2

Column: 12885_2024_12407_MOESM2_ESM.xlsx-Table_S4-Unnamed_8
Genes (24): ARID1A, SRSF2, RICTOR, TET1, MYB, PMS2, CCDC6, FAT2, STAG2, NFKBIA, EPHB1, GEN1, STAG1, RAD54L, BRCC3, DIS3, XIAP, MEN1, SHPRH, TIPARP, NTRK2, SMYD3, MGA, COL22A1

Column: 12885_2024_12407_MOESM2_ESM.xlsx-Table_S4-Unnamed_9
Genes (24): FLNA, MYSM1, ETV6, CUL3, EPHA3, LIG4, FANCB, MDH2, IRF2, UNC5D, PLK1, ERG, ZNRF3, ATM, ACVR1, FGFR3, JMJD1C, KIF5B, ASXL1, ZFHX3, AXL, SOS1, HSD3B1, ESR1

Column: 12885_2024_12407_MOESM2_ESM.xlsx-Table_S4-Unnamed_10
Genes (24): TGFBR1, GID4, POLE, SDHB, RFC4, EME1, SOX2, PPARG, CETN2, FANCI, POLD1, FANCD2, BIRC3, CFTR, SOX4, LZTR1, BACH1, ADGRA2, ELAC2, NYAP2, AR, GNA11, CDK6, AXIN1

Column: 12885_2024_12407_MOESM2_ESM.xlsx-Table_S4-Unnamed_11
Genes (24): TMPRSS2, KNSTRN, NEK11, NQO1, KIAA1549, MAX, CBX4, INHBA, PNRC1, MAP2K2, NUTM1, AURKA, NLRP1, PARP4, CDKN1A, PMS1, MYOD1, FANCF, SDHC, KIT, MS4A1, CIC, RPS6KA4, TET2
